Gene lists read by software from the paper's tables and supplementary files (Rummagene). Names were converted to human gene symbols, whatever the organism studied; row order is not kept.

Genes (1536): ABAT ABCA5 ABCA8 ABCC2 ABCC3 ABCC5 ABCG1 ABHD14B ABHD6 ABI2 ABI3BP ABLIM1 ABLIM2 ABTB2 ACAN ACHE ACOT11 ACTA1 ACTC1 ACTL10 ACTN2 ACTR8 ACVR2A ACVR2B ADAM15 ADAM17 ADAM19 ADAM23 ADAM33 ADAM9 ADAMTS14 ADAMTS15 ADAMTS2 ADAMTS5 ADAMTSL1 ADCY8 ADGRA2 ADGRB2 ADGRE2 ADGRG6 ADGRL4 ADORA1 ADPRS ADRA2A ADRA2C AFAP1L1 AFAP1L2 AGAP2 AGMO AHR AKAP6 ALCAM ALDH1B1 ALDH3A2 ALDH5A1 ALOX5AP ALPK2 ALPK3 ALPL ALS2 ALX4 ANGPTL7 ANK1 ANK3 ANKH ANKRD1 ANKRD10 ANKRD18B ANKRD27 ANKS1A ANPEP ANTXR1 ANXA1 ANXA10 ANXA11 AOPEP AOX1 AP1S3 AP3S1 APCDD1 APLP2 APOBEC2 APOBEC3C AQP3 AR ARHGAP10 ARHGAP26 ARHGAP28 ARHGAP31 ARHGAP33 ARHGAP6 ARHGAP9 ARHGDIB ARHGEF3 ARID3B ARID5A ARK2C ARL6IP5 ARPC5 ARPP21 ARSJ ARX ASAP2 ASNS ASPHD1 ATL1 ATL3 ATOSA ATOSB ATP10A ATP11C ATP1A2 ATP2A1 ATP2B1 ATP2B4 ATP8A2 ATP8B1 ATP8B2 ATP9A AUNIP AXL B3GALT2 B4GALNT3 B4GALT4 BACH2 BAG4 BARD1 BCAM BCAN BCKDHB BCL2L11 BCL7A BEAN1 BGN BIN1 BLOC1S6 BMP6 BROX BST1 BTG2 C17orf100 C17orf107 C19orf47 C1QL1 C1orf198 C2CD3 C3AR1 C3orf52 C5 C6orf132 CAB39 CABLES1 CACNA1S CACNB1 CACNG4 CADM4 CAMK2A CAMK2N1 CAP2 CAPN5 CAPN6 CAPRIN2 CASP4 CASP9 CASQ2 CASS4 CAST CASZ1 CAT CAV3 CAVIN3 CAVIN4 CBR1 CC2D2A CCDC141 CCDC159 CCDC3 CCDC8 CCDC80 CCDC9B CCHCR1 CCNA1 CCND2 CCNE2 CCNG2 CCNY CD248 CD44 CD55 CD59 CD82 CD9 CDC23 CDC42EP4 CDC42EP5 CDC45 CDC6 CDCA4 CDCA5 CDH15 CDH6 CDH8 CDIPT CDK15 CDK4 CDK5RAP3 CDK7 CDKN2A CDT1 CEBPA CECR2 CELF2 CENPM CENPP CENPU CEP112 CERS2 CFAP97 CFL2 CGNL1 CGREF1 CHAF1B CHD7 CHMP2B CHN1 CHPF2 CHRNA1 CHRNB1 CHRND CHRNG CHSY3 CILP CITED4 CKB CLCN5 CLDN11 CLDN5 CLEC11A CLMB CLMP CLSTN2 CMKLR2 CNN3 CNOT3 CNRIP1 CNTNAP3B COBL COIL COL14A1 COL15A1 COL21A1 COL25A1 COL26A1 COL4A4 COL4A5 COL4A6 COL8A1 COLEC12 COLGALT2 COMT COPZ2 CORO2B CORO6 CORO7 COXFA4L2 CPA4 CPEB2 CPNE3 CPT1A CRACR2B CREBL2 CRIP2 CRLF1 CRMP1 CSDC2 CSGALNACT1 CSRNP1 CSRNP2 CSRP2 CTBS CTHRC1 CTNNB1 CTNNBIP1 CTSB CTSF CTSH CTSK CTSZ CTTNBP2NL CUL4B CXCL12 CXCL5 CXCR4 CYB5R1 CYBA CYFIP1 CYP27C1 CYP2S1 CYRIB DAAM2 DAB2 DAG1 DAPK1 DBNDD1 DCAKD DCC DCLK1 DCLK2 DCUN1D1 DCX DDR1 DENND2B DES DGKA DGKD DHCR7 DHFR DHRS2 DICER1 DIO2 DISC1 DKK3 DLG2 DLL1 DMC1 DMPK DNAAF5 DNAJB14 DNAJB5 DNAJC10 DNAJC22 DNASE1L1 DNASE2 DNMT3A DOCK10 DOCK9 DOK4 DOK7 DPY19L3 DPYSL5 DSC3 DSTN DSTYK DTX4 DUS3L DUSP13B DUSP2 DUSP6 DUSP7 DYNLT3 DYRK2 DYSF E2F2 E2F8 EBF3 EDIL3 EEIG1 EFCAB14 EFEMP1 EFEMP2 EFR3B EFTUD2 EGR1 EGR2 EHD3 EHD4 ELAVL2 ELN EMC9 EN1 ENDOD1 ENG ENO3 EPB41 EPB41L5 EPDR1 EPHA4 EPHA5 EPHB2 EPHB3 EPHX1 EPN2 EPS8 EPS8L2 ERBB3 ERCC6 ERLEC1 ESM1 ETV4 EVA1A EVA1C EVI5 EXO1 EXOC6 EXPH5 EXT1 EZH2 F11R F2RL1 FABP4 FAM110B FAM114A1 FAM13C FAM167A FAM174B FAM222A FAM43A FAM78A FAM8A1 FAM91A1 FANCA FANCD2 FANCG FANCI FAP FBXL12 FBXL16 FBXL4 FBXO10 FBXO27 FBXO33 FBXO6 FBXW7 FCHO1 FCRLB FERMT3 FES FEZ1 FGF13 FGF2 FGFR4 FGFRL1 FGL2 FHIP2A FHOD1 FHOD3 FIBIN FITM1 FJX1 FKBP11 FLI1 FLNC FLRT2 FLT1 FLT4 FLVCR2 FLYWCH1 FMN1 FMNL2 FNBP1L FNDC4 FNDC5 FOLR1 FOS FOXG1 FOXL1 FOXO1 FOXO6 FRAS1 FRMD4B FRMD8 FRMPD1 FRY FST FSTL3 FURIN FUT8 FXYD6 FZD3 FZD8 GABRB1 GADD45G GALNT1 GALNT15 GALNT16 GALNT17 GALNT3 GALNT5 GALNT7 GAS7 GATA6 GATM GBP2 GCLM GDNF GET1 GGA2 GINS2 GJA1 GJB2 GJD4 GLCCI1 GLCE GLIPR1 GLIPR2 GLIS1 GLMP GLT8D1 GLT8D2 GLTP GMPR GNG12 GNPNAT1 GOLGA7B GOLM2 GOT1 GPC1 GPC4 GPD2 GPR153 GPR63 GPRC5A GPRC5B GPRIN3 GRAMD2B GREB1L GREM1 GRIA1 GRIN3B GRK3 GSDMD GSG1 GSTM1 GSTO1 GTF2IRD1 GUCY1B1 GXYLT1 GYG2 H2AJ H2BC9 HACD4 HADH HAPLN1 HAPLN2 HAS2 HCLS1 HCN2 HEBP2 HEG1 HERC4 HES6 HEY1 HEYL HGF HHAT HHIP HIC2 HIP1R HIPK2 HIPK3 HIRIP3 HJV HLA-E HMCES HMGA1 HOMER2 HOPX HOXA11 HOXA5 HOXA9 HOXB4 HOXB9 HPCAL1 HRC HRH2 HS6ST1 HS6ST2 HSD17B12 HSPA12A HSPB1 HSPB3 HSPB6 HTATIP2 HUNK HYOU1 IDH2 IER5 IFI27L2 IFRD2 IFT20 IGDCC4 IGF2 IGF2BP1 IGFBP1 IGFBP4 IGFBP5 IGFBP6 IGFBP7 IGFBPL1 IGIP IGSF1 IGSF10 IGSF9B IKBIP IKZF2 IL17B IL17RD IL1RAPL1 IL21R IL34 IL4R IL6ST ILDR2 INAVA INHBA INHBE INKA2 INPP4B INPP5F INPPL1 IP6K3 IQCN IRS2 IRX3 ISM1 ITGA2 ITGA6 ITGA7 ITGAV ITGB1 ITGB1BP2 ITGB3 ITGB4 ITGB6 ITGB8 ITGBL1 ITM2C ITPKA ITPR2 JADE2 JAG1 JAG2 JAK2 JAM2 JAM3 JCAD JPH1 JPH2 JPT1 JSRP1 KANK4 KATNB1 KCNAB1 KCNC1 KCNH1 KCNH2 KCNK1 KCNN2 KCNN3 KCTD12 KCTD21 KCTD8 KDELR3 KDSR KHDRBS3 KIAA1549 KIAA1614 KIAA1755 KIF13B KIF1A KIF1B KIF24 KIF3C KITLG KLF4 KLF5 KLHDC3 KLHL11 KLHL30 KLHL40 KLHL41 KLHL7 KREMEN2 KRT19 KSR1 L1CAM LACC1 LAMA4 LAMA5 LAMC1 LAMC2 LANCL2 LARGE1 LARP6 LBH LDAF1 LDB3 LDLRAD3 LEF1 LFNG LGMN LIG1 LIMK2 LIMS2 LIN52 LIN7A LIPA LMCD1 LMOD3 LOC102724428 LOX LOXL3 LPAR1 LRP10 LRRC1 LRRC17 LRRC34 LRRC39 LRRC4 LRRC8E LRRK1 LRRN1 LSP1 LTA4H LTBP1 LTBP2 LTBP3 LTBR LURAP1L LXN LYST LZTS1 MAB21L2 MAD2L2 MAGEF1 MAGEL2 MALL MAMDC2 MAMLD1 MAMSTR MAN1A1 MAN2B2 MANEAL MAOA MAP1LC3A MAP1LC3B MAP1LC3C MAP3K20 MAP3K4 MAP3K5 MAP3K7CL MAP4K2 MAP9 MAPK10 MAPK11 MAPK12 MAPK13 MAPK15 MAPRE3 MARCHF1 MARCHF2 MARCHF3 MATN3 MAZ MBNL1 MBNL3 MCFD2 MCM10 MCM2 MCM3 MCM4 MCM5 MCM6 MCM7 MCM9 MDFIC MDGA1 MDN1 ME1 MEF2C MEGF10 MELTF MEOX2 MEST MET METRN METTL9 MFAP3L MFAP4 MFAP5 MFSD1 MFSD2A MGME1 MGST1 MICA MICB MLKL MLPH MMP1 MMP11 MMRN2 MOB3C MOK MPDZ MPZL1 MRAS MRGPRF MRLN MROH1 MSC MSI2 MSRB3 MSX2 MT1E MTF2 MTHFD1 MTLN MTMR11 MTMR6 MTSS2 MTURN MUSK MXD4 MYBL2 MYBPC2 MYBPH MYCL MYF5 MYF6 MYH2 MYH3 MYH8 MYL1 MYL11 MYL4 MYL6B MYMK MYMX MYO10 MYO18A MYO18B MYO5B MYO6 MYOD1 MYOF MYOG MYOM1 MYOM2 MYOM3 MYOT MYOZ2 N4BP2 NABP1 NALCN NALF1 NAP1L1 NASP NAV3 NCALD NCAM1 NCKAP1L NCKAP5 NCKAP5L NCOA1 NCOA3 NDFIP1 NDN NEB NEDD4 NEDD4L NEFM NEIL2 NEK7 NES NET1 NEURL1 NEXN NFIB NFIX NFYC NGFR NHERF1 NHERF2 NHSL1 NHSL2 NID2 NIPA1 NIPAL3 NISCH NKAIN4 NKD1 NLGN4Y NLRP1 NLRP10 NMRAL1 NMRK1 NNAT NNMT NOG NOTUM NPAS2 NPDC1 NPNT NPR2 NPTN NPTX2 NQO1 NRIP1 NRK NRM NRP1 NRP2 NRROS NRXN3 NSUN5 NT5DC2 NTN4 NUAK1 NUP160 NXPH2 NYNRIN OAT OBSCN OBSL1 OCRL OLFML1 OLFML2B OLFML3 OPLAH OPN3 OPRD1 OR7A5 OR7C1 OSR1 OXR1 P2RX6 PACSIN1 PALLD PALMD PAM PAPLN PAPSS2 PARD3 PARP1 PARP3 PATJ PAX3 PAX7 PBRM1 PBX2 PBX3 PCDH10 PCDH18 PCDH19 PCDHB10 PCDHB11 PCDHB12 PCDHB13 PCDHB14 PCDHB7 PCDHGA11 PCDHGA12 PCDHGA2 PCDHGA3 PCDHGB1 PCDHGB5 PCDHGB6 PCGF5 PCMTD1 PCSK4 PCYT1A PDE10A PDE1C PDE3A PDE4B PDE5A PDE7B PDE8A PDE9A PDGFA PDGFRA PDLIM1 PDLIM3 PDP2 PDXDC1 PDZD4 PEA15 PEAR1 PEG10 PERP PFDN2 PGBD5 PGF PGGHG PGM3 PGM5 PHACTR1 PHETA2 PHF19 PHLDB1 PHYHD1 PID1 PIEZO2 PIGG PIGZ PIK3C2A PIK3C2B PIK3CB PINK1 PIP5KL1 PIPOX PITPNM3 PITX1 PITX2 PITX3 PKIA PKIB PKIG PKNOX2 PKP1 PLA2G4A PLAC9 PLAT PLCB1 PLCD4 PLCG2 PLD2 PLEK2 PLEKHA6 PLEKHG4 PLEKHG5 PLPPR2 PLS3 PLXNA1 PLXNB3 PMP22 PNMA8A PNP PNPO POLA1 POLA2 POLD1 POLD2 POLD3 POMT1 POMT2 POMZP3 POSTN PPARD PPARGC1B PPFIA4 PPM1E PPM1M PPME1 PPP1R9A PPP2R3B PRAG1 PRCP PRDM1 PRDX2 PRDX6 PRICKLE1 PRKAB2 PROCR PROSER2 PRPF38A PRR5 PRRT3 PRRT4 PRRX1 PRRX2 PRSS12 PRSS23 PRSS3 PRUNE1 PRXL2A PSMC3 PTGER1 PTGER4 PTGES3L PTGFRN PTGIS PTGS1 PTGS2 PTHLH PTK7 PTPN13 PTPN21 PTPRB PTPRD PTPRJ PTS PUF60 PXK PYCARD PYGB PYROXD1 QKI QPRT QSOX1 RAB11FIP1 RAB15 RAB23 RAB27B RAB3D RAC2 RAD23B RAD51 RAD54L RALB RAMP1 RAPGEF1 RAPSN RARG RARRES2 RASGEF1A RASGRF1 RASIP1 RASSF2 RASSF4 RASSF8 RBBP4 RBFOX1 RBM20 RBM24 RBM38 RBM8A RBP1 RBP4 RBPMS RCAN2 RCAN3 RCCD1 RCN3 RCSD1 RDH14 REEP1 RELL1 RELN REPIN1 REPS2 REXO2 RFC2 RFFL RGS10 RGS16 RGS4 RGS5 RHOBTB3 RHOC RHOD RHOF RHPN2 RILP RILPL2 RIMS1 RIMS4 RIPK2 RIPOR2 RNF13 RNF141 RNF152 RNF212 RNF38 RP2 RPA2 RPH3AL RPP25 RPS6KA5 RPS6KA6 RRAGD RRAS RRBP1 RRM1 RRM2 RTKN RTKN2 RTN2 RUNX1 RWDD2B RYR1 S1PR3 SACM1L SAMD5 SAMD9L SAP30L SARDH SAT1 SATB1 SBK2 SCARF1 SCN1B SCOC SCP2 SCUBE3 SDC2 SDF2L1 SDK1 SEC14L1 SEC22B SEL1L3 SELENOM SEMA3A SEMA3B SEMA3D SEMA3E SEMA5A SEMA6A SEMA6B SEMA6D SEPTIN4 SERPINE2 SERPINF1 SF3A2 SFRP1 SFRP2 SFRP5 SFXN5 SGCA SGCD SGCG SGIP1 SH2D4A SH3BGRL SH3KBP1 SH3RF1 SHD SHISA4 SHISA9 SHROOM3 SIGIRR SIM2 SIRT2 SKP2 SLC12A6 SLC14A1 SLC16A7 SLC17A9 SLC1A1 SLC1A3 SLC25A1 SLC25A13 SLC26A6 SLC29A1 SLC2A10 SLC2A6 SLC30A5 SLC35A3 SLC35A4 SLC35B3 SLC38A4 SLC38A5 SLC40A1 SLC44A2 SLC44A3 SLC46A1 SLC66A3 SLC6A15 SLC71A1 SLC8A3 SLC9A7 SLC9D1 SLF2 SLFN11 SLIT2 SLITRK4 SLITRK5 SMAD1 SMAD6 SMAGP SMARCD3 SMC1A SMG5 SMIM14 SMIM3 SMPX SMYD1 SNRPA SNRPN SNTB1 SNTB2 SNX18 SNX7 SNX9 SOCS5 SORBS1 SORCS1 SORCS2 SORL1 SORT1 SOX15 SOX8 SP5 SPATS2L SPC24 SPECC1 SPEG SPHK1 SPIN4 SPOCD1 SPOCK1 SPON1 SPRY1 SPSB4 SPTBN5 SPTLC2 SPTLC3 SQOR SRGN SRL SRPK3 SRRM3 SSBP2 SSRP1 SSTR1 ST3GAL1 ST3GAL6 ST8SIA2 ST8SIA5 STAC STAC3 STAM2 STAT6 STEAP1 STEAP1B STK26 STK38L STON1 STON2 STPG1 STX12 STX7 STXBP1 STXBP3 STYX STYXL2 SULF2 SULT1B1 SUSD2 SWAP70 SYNC SYNE2 SYNJ2 SYNM SYNPO2 SYNPO2L SYT11 SYT6 TACC1 TAFA5 TAOK3 TBC1D8B TBX18 TBX2 TBXA2R TCEAL1 TCEAL3 TCEAL4 TCEAL9 TCF12 TCF19 TCF21 TCIRG1 TDG TDP1 TDRD7 TEAD4 TET3 TFPI2 TGFB1 TGFBRAP1 THSD1 THSD4 TIMELESS TIMP2 TK2 TKT TLCD4 TLE4 TLN2 TLR4 TM2D2 TM4SF1 TM7SF2 TMBIM1 TMCC3 TMCO4 TMEM108 TMEM119 TMEM131L TMEM132D TMEM169 TMEM178A TMEM255B TMEM263 TMEM35A TMEM37 TMEM38A TMEM38B TMEM42 TMEM50A TMEM87B TMEM88 TMEM97 TMOD2 TMT1B TNC TNFRSF10A TNFRSF11B TNFRSF19 TNFRSF25 TNK2 TNNC1 TNNC2 TNNI1 TNNI2 TNNT1 TNNT2 TNS3 TOB2 TOR1B TOR4A TP73 TPBG TPM2 TPM4 TPPP3 TPRG1L TPST2 TRAF4 TRIL TRIM13 TRIM24 TRIM4 TRIM54 TRIM55 TRIM6 TRIM7 TRIM72 TRIP11 TRNP1 TRPM4 TRPV2 TSPAN1 TSPAN10 TSPAN12 TSPAN13 TSPAN3 TSPAN31 TSPAN33 TSPO TSTD1 TTC29 TTC39B TTC9 TTLL7 TTN TUBA4A TUBB2B TUBB6 TUBGCP5 TUFT1 TWF2 TXLNB TYMS UBA7 UBASH3B UBE2E2 UBL3 UCHL1 UCK1 UCP2 UGDH UGP2 UHRF2 UNC13A UNC45B UNC5D UNG USP11 USP2 USP53 UST UTS2R VASH1 VASH2 VAV3 VGLL2 VMP1 VPS26A VPS37B VPS4B VSTM4 WDR1 WDR5 WDR76 WIPF3 WNT16 WNT2B WNT9A WWTR1 XIRP1 XRCC1 XRCC3 XRCC4 XYLT1 YIPF5 YJU2 ZBED8 ZBED8L ZBTB18 ZBTB20 ZBTB46 ZBTB5 ZBTB7A ZDHHC2 ZEB1 ZFC3H1 ZFHX2 ZFP36L2 ZFP62 ZFTA ZMPSTE24 ZNF106 ZNF225 ZNF284 ZNF296 ZNF322 ZNF33A ZNF423 ZNF449 ZNF454 ZNF491 ZNF506 ZNF512B ZNF578 ZNF608 ZNF622 ZNF668 ZNF677 ZNF704 ZNF785 ZNF804A ZNF883 ZNRF3 ZWINT
Column: mmc2.xlsx-DMD_v_CORR_DEGs-GeneID

Genes (1534): ABAT ABCA5 ABCA8 ABCC2 ABCC3 ABCC5 ABCG1 ABHD14B ABHD6 ABI2 ABI3BP ABLIM1 ABLIM2 ABTB2 ACAN ACHE ACOT11 ACTA1 ACTC1 ACTL10 ACTN2 ACTR8 ACVR2A ACVR2B ADAM15 ADAM17 ADAM19 ADAM23 ADAM33 ADAM9 ADAMTS14 ADAMTS15 ADAMTS2 ADAMTS5 ADAMTSL1 ADCY8 ADGRA2 ADGRB2 ADGRE2 ADGRG6 ADGRL4 ADORA1 ADPRS ADRA2A ADRA2C AFAP1L1 AFAP1L2 AGAP2 AGMO AHR AKAP6 ALCAM ALDH1B1 ALDH3A2 ALDH5A1 ALOX5AP ALPK2 ALPK3 ALPL ALS2 ALX4 ANGPTL7 ANK1 ANK3 ANKH ANKRD1 ANKRD10 ANKRD18B ANKRD27 ANKS1A ANPEP ANTXR1 ANXA1 ANXA10 ANXA11 AOPEP AOX1 AP1S3 AP3S1 APCDD1 APLP2 APOBEC2 APOBEC3C AQP3 AR ARHGAP10 ARHGAP26 ARHGAP28 ARHGAP31 ARHGAP33 ARHGAP6 ARHGAP9 ARHGDIB ARHGEF3 ARID3B ARID5A ARK2C ARL6IP5 ARPC5 ARPP21 ARSJ ARX ASAP2 ASNS ASPHD1 ATL1 ATL3 ATOSA ATOSB ATP10A ATP11C ATP1A2 ATP2A1 ATP2B1 ATP2B4 ATP8A2 ATP8B1 ATP8B2 ATP9A AUNIP AXL B3GALT2 B4GALNT3 B4GALT4 BACH2 BAG4 BARD1 BCAM BCAN BCKDHB BCL2L11 BCL7A BEAN1 BGN BIN1 BLOC1S6 BMP6 BROX BST1 BTG2 C17orf100 C17orf107 C19orf47 C1QL1 C1orf198 C2CD3 C3AR1 C3orf52 C5 C6orf132 CAB39 CABLES1 CACNA1S CACNB1 CACNG4 CADM4 CAMK2A CAMK2N1 CAP2 CAPN5 CAPN6 CAPRIN2 CASP4 CASP9 CASQ2 CASS4 CAST CASZ1 CAT CAV3 CAVIN3 CAVIN4 CBR1 CC2D2A CCDC141 CCDC159 CCDC3 CCDC8 CCDC80 CCDC9B CCHCR1 CCNA1 CCND2 CCNE2 CCNG2 CCNY CD248 CD44 CD55 CD59 CD82 CD9 CDC23 CDC42EP4 CDC42EP5 CDC45 CDC6 CDCA4 CDCA5 CDH15 CDH6 CDH8 CDIPT CDK15 CDK4 CDK5RAP3 CDK7 CDKN2A CDT1 CEBPA CECR2 CELF2 CENPM CENPP CENPU CEP112 CERS2 CFAP97 CFL2 CGNL1 CGREF1 CHAF1B CHD7 CHMP2B CHN1 CHPF2 CHRNA1 CHRNB1 CHRND CHRNG CHSY3 CILP CITED4 CKB CLCN5 CLDN11 CLDN5 CLEC11A CLMB CLMP CLSTN2 CMKLR2 CNN3 CNOT3 CNRIP1 CNTNAP3B COBL COIL COL14A1 COL15A1 COL21A1 COL25A1 COL26A1 COL4A4 COL4A5 COL4A6 COL8A1 COLEC12 COLGALT2 COMT COPZ2 CORO2B CORO6 CORO7 COXFA4L2 CPA4 CPEB2 CPNE3 CPT1A CRACR2B CREBL2 CRIP2 CRLF1 CRMP1 CSDC2 CSGALNACT1 CSRNP1 CSRNP2 CSRP2 CTBS CTHRC1 CTNNB1 CTNNBIP1 CTSB CTSF CTSH CTSK CTSZ CTTNBP2NL CUL4B CXCL12 CXCL5 CXCR4 CYB5R1 CYBA CYFIP1 CYP27C1 CYP2S1 CYRIB DAAM2 DAB2 DAG1 DAPK1 DBNDD1 DCAKD DCC DCLK1 DCLK2 DCUN1D1 DCX DDR1 DENND2B DES DGKA DGKD DHCR7 DHFR DHRS2 DICER1 DIO2 DISC1 DKK3 DLG2 DLL1 DMC1 DMPK DNAAF5 DNAJB14 DNAJB5 DNAJC10 DNAJC22 DNASE1L1 DNASE2 DNMT3A DOCK10 DOCK9 DOK4 DOK7 DPY19L3 DPYSL5 DSC3 DSTN DSTYK DTX4 DUS3L DUSP2 DUSP6 DUSP7 DYNLT3 DYRK2 DYSF E2F2 E2F8 EBF3 EDIL3 EEIG1 EFCAB14 EFEMP1 EFEMP2 EFR3B EFTUD2 EGR1 EGR2 EHD3 EHD4 ELAVL2 ELN EMC9 EN1 ENDOD1 ENG ENO3 EPB41 EPB41L5 EPDR1 EPHA4 EPHA5 EPHB2 EPHB3 EPHX1 EPN2 EPS8 EPS8L2 ERBB3 ERCC6 ERLEC1 ESM1 ETV4 EVA1A EVA1C EVI5 EXO1 EXOC6 EXPH5 EXT1 EZH2 F11R F2RL1 FABP4 FAM110B FAM114A1 FAM13C FAM167A FAM174B FAM222A FAM43A FAM78A FAM8A1 FAM91A1 FANCA FANCD2 FANCG FANCI FAP FBXL12 FBXL16 FBXL4 FBXO10 FBXO27 FBXO33 FBXO6 FBXW7 FCHO1 FCRLB FERMT3 FES FEZ1 FGF13 FGF2 FGFR4 FGFRL1 FGL2 FHIP2A FHOD1 FHOD3 FIBIN FITM1 FJX1 FKBP11 FLI1 FLNC FLRT2 FLT1 FLT4 FLVCR2 FLYWCH1 FMN1 FMNL2 FNBP1L FNDC4 FNDC5 FOLR1 FOS FOXG1 FOXL1 FOXO1 FOXO6 FRAS1 FRMD4B FRMD8 FRMPD1 FRY FST FSTL3 FURIN FUT8 FXYD6 FZD3 FZD8 GABRB1 GADD45G GALNT1 GALNT15 GALNT16 GALNT17 GALNT3 GALNT5 GALNT7 GAS7 GATA6 GATM GBP2 GCLM GDNF GET1 GGA2 GINS2 GJA1 GJB2 GJD4 GLCCI1 GLCE GLIPR1 GLIPR2 GLIS1 GLMP GLT8D1 GLT8D2 GLTP GMPR GNG12 GNPNAT1 GOLGA7B GOLM2 GOT1 GPC1 GPC4 GPD2 GPR153 GPR63 GPRC5A GPRC5B GPRIN3 GRAMD2B GREB1L GREM1 GRIA1 GRIN3B GRK3 GSDMD GSG1 GSTM1 GSTO1 GTF2IRD1 GUCY1B1 GXYLT1 GYG2 H2AJ H2BC9 HACD4 HADH HAPLN1 HAPLN2 HAS2 HCLS1 HCN2 HEBP2 HEG1 HERC4 HES6 HEY1 HEYL HGF HHAT HHIP HIC2 HIP1R HIPK2 HIPK3 HIRIP3 HJV HLA-E HMCES HMGA1 HOMER2 HOPX HOXA11 HOXA5 HOXA9 HOXB4 HOXB9 HPCAL1 HRC HRH2 HS6ST1 HS6ST2 HSD17B12 HSPA12A HSPB1 HSPB3 HSPB6 HTATIP2 HUNK HYOU1 IDH2 IER5 IFI27L2 IFRD2 IFT20 IGDCC4 IGF2 IGF2BP1 IGFBP1 IGFBP4 IGFBP5 IGFBP6 IGFBP7 IGFBPL1 IGIP IGSF1 IGSF10 IGSF9B IKBIP IKZF2 IL17B IL17RD IL1RAPL1 IL21R IL34 IL4R IL6ST ILDR2 INAVA INHBA INHBE INKA2 INPP4B INPP5F INPPL1 IP6K3 IQCN IRS2 IRX3 ISM1 ITGA2 ITGA6 ITGA7 ITGAV ITGB1 ITGB1BP2 ITGB3 ITGB4 ITGB6 ITGB8 ITGBL1 ITM2C ITPKA ITPR2 JADE2 JAG1 JAG2 JAK2 JAM2 JAM3 JCAD JPH1 JPH2 JPT1 JSRP1 KANK4 KATNB1 KCNAB1 KCNC1 KCNH1 KCNH2 KCNK1 KCNN2 KCNN3 KCTD12 KCTD21 KCTD8 KDELR3 KDSR KHDRBS3 KIAA1549 KIAA1614 KIAA1755 KIF13B KIF1A KIF1B KIF24 KIF3C KITLG KLF4 KLF5 KLHDC3 KLHL11 KLHL30 KLHL40 KLHL41 KLHL7 KREMEN2 KRT19 KSR1 L1CAM LACC1 LAMA4 LAMA5 LAMC1 LAMC2 LANCL2 LARGE1 LARP6 LBH LDAF1 LDB3 LDLRAD3 LEF1 LFNG LGMN LIG1 LIMK2 LIMS2 LIN52 LIN7A LIPA LMCD1 LMOD3 LOX LOXL3 LPAR1 LRP10 LRRC1 LRRC17 LRRC34 LRRC39 LRRC4 LRRC8E LRRK1 LRRN1 LSP1 LTA4H LTBP1 LTBP2 LTBP3 LTBR LURAP1L LXN LYST LZTS1 MAB21L2 MAD2L2 MAGEF1 MAGEL2 MALL MAMDC2 MAMLD1 MAMSTR MAN1A1 MAN2B2 MANEAL MAOA MAP1LC3A MAP1LC3B MAP1LC3C MAP3K20 MAP3K4 MAP3K5 MAP3K7CL MAP4K2 MAP9 MAPK10 MAPK11 MAPK12 MAPK13 MAPK15 MAPRE3 MARCHF1 MARCHF2 MARCHF3 MATN3 MAZ MBNL1 MBNL3 MCFD2 MCM10 MCM2 MCM3 MCM4 MCM5 MCM6 MCM7 MCM9 MDFIC MDGA1 MDN1 ME1 MEF2C MEGF10 MELTF MEOX2 MEST MET METRN METTL9 MFAP3L MFAP4 MFAP5 MFSD1 MFSD2A MGME1 MGST1 MICA MICB MLKL MLPH MMP1 MMP11 MMRN2 MOB3C MOK MPDZ MPZL1 MRAS MRGPRF MRLN MROH1 MSC MSI2 MSRB3 MSX2 MT1E MTF2 MTHFD1 MTLN MTMR11 MTMR6 MTSS2 MTURN MUSK MXD4 MYBL2 MYBPC2 MYBPH MYCL MYF5 MYF6 MYH2 MYH3 MYH8 MYL1 MYL11 MYL4 MYL6B MYMK MYMX MYO10 MYO18A MYO18B MYO5B MYO6 MYOD1 MYOF MYOG MYOM1 MYOM2 MYOM3 MYOT MYOZ2 N4BP2 NABP1 NALCN NALF1 NAP1L1 NASP NAV3 NCALD NCAM1 NCKAP1L NCKAP5 NCKAP5L NCOA1 NCOA3 NDFIP1 NDN NEB NEDD4 NEDD4L NEFM NEIL2 NEK7 NES NET1 NEURL1 NEXN NFIB NFIX NFYC NGFR NHERF1 NHERF2 NHSL1 NHSL2 NID2 NIPA1 NIPAL3 NISCH NKAIN4 NKD1 NLGN4Y NLRP1 NLRP10 NMRAL1 NMRK1 NNAT NNMT NOG NOTUM NPAS2 NPDC1 NPNT NPR2 NPTN NPTX2 NQO1 NRIP1 NRK NRM NRP1 NRP2 NRROS NRXN3 NSUN5 NT5DC2 NTN4 NUAK1 NUP160 NXPH2 NYNRIN OAT OBSCN OBSL1 OCRL OLFML1 OLFML2B OLFML3 OPLAH OPN3 OPRD1 OR7A5 OR7C1 OSR1 OXR1 P2RX6 PACSIN1 PALLD PALMD PAM PAPLN PAPSS2 PARD3 PARP1 PARP3 PATJ PAX3 PAX7 PBRM1 PBX2 PBX3 PCDH10 PCDH18 PCDH19 PCDHB10 PCDHB11 PCDHB12 PCDHB13 PCDHB14 PCDHB7 PCDHGA11 PCDHGA12 PCDHGA2 PCDHGA3 PCDHGB1 PCDHGB5 PCDHGB6 PCGF5 PCMTD1 PCSK4 PCYT1A PDE10A PDE1C PDE3A PDE4B PDE5A PDE7B PDE8A PDE9A PDGFA PDGFRA PDLIM1 PDLIM3 PDP2 PDXDC1 PDZD4 PEA15 PEAR1 PEG10 PERP PFDN2 PGBD5 PGF PGGHG PGM3 PGM5 PHACTR1 PHETA2 PHF19 PHLDB1 PHYHD1 PID1 PIEZO2 PIGG PIGZ PIK3C2A PIK3C2B PIK3CB PINK1 PIP5KL1 PIPOX PITPNM3 PITX1 PITX2 PITX3 PKIA PKIB PKIG PKNOX2 PKP1 PLA2G4A PLAC9 PLAT PLCB1 PLCD4 PLCG2 PLD2 PLEK2 PLEKHA6 PLEKHG4 PLEKHG5 PLPPR2 PLS3 PLXNA1 PLXNB3 PMP22 PNMA8A PNP PNPO POLA1 POLA2 POLD1 POLD2 POLD3 POMT1 POMT2 POMZP3 POSTN PPARD PPARGC1B PPFIA4 PPM1E PPM1M PPME1 PPP1R9A PPP2R3B PRAG1 PRCP PRDM1 PRDX2 PRDX6 PRICKLE1 PRKAB2 PROCR PROSER2 PRPF38A PRR5 PRRT3 PRRT4 PRRX1 PRRX2 PRSS12 PRSS23 PRSS3 PRUNE1 PRXL2A PSMC3 PTGER1 PTGER4 PTGES3L PTGFRN PTGIS PTGS1 PTGS2 PTHLH PTK7 PTPN13 PTPN21 PTPRB PTPRD PTPRJ PTS PUF60 PXK PYCARD PYGB PYROXD1 QKI QPRT QSOX1 RAB11FIP1 RAB15 RAB23 RAB27B RAB3D RAC2 RAD23B RAD51 RAD54L RALB RAMP1 RAPGEF1 RAPSN RARG RARRES2 RASGEF1A RASGRF1 RASIP1 RASSF2 RASSF4 RASSF8 RBBP4 RBFOX1 RBM20 RBM24 RBM38 RBM8A RBP1 RBP4 RBPMS RCAN2 RCAN3 RCCD1 RCN3 RCSD1 RDH14 REEP1 RELL1 RELN REPIN1 REPS2 REXO2 RFC2 RFFL RGS10 RGS16 RGS4 RGS5 RHOBTB3 RHOC RHOD RHOF RHPN2 RILP RILPL2 RIMS1 RIMS4 RIPK2 RIPOR2 RNF13 RNF141 RNF152 RNF212 RNF38 RP2 RPA2 RPH3AL RPP25 RPS6KA5 RPS6KA6 RRAGD RRAS RRBP1 RRM1 RRM2 RTKN RTKN2 RTN2 RUNX1 RWDD2B RYR1 S1PR3 SACM1L SAMD5 SAMD9L SAP30L SARDH SAT1 SATB1 SBK2 SCARF1 SCN1B SCOC SCP2 SCUBE3 SDC2 SDF2L1 SDK1 SEC14L1 SEC22B SEL1L3 SELENOM SEMA3A SEMA3B SEMA3D SEMA3E SEMA5A SEMA6A SEMA6B SEMA6D SEPTIN4 SERPINE2 SERPINF1 SF3A2 SFRP1 SFRP2 SFRP5 SFXN5 SGCA SGCD SGCG SGIP1 SH2D4A SH3BGRL SH3KBP1 SH3RF1 SHD SHISA4 SHISA9 SHROOM3 SIGIRR SIM2 SIRT2 SKP2 SLC12A6 SLC14A1 SLC16A7 SLC17A9 SLC1A1 SLC1A3 SLC25A1 SLC25A13 SLC26A6 SLC29A1 SLC2A10 SLC2A6 SLC30A5 SLC35A3 SLC35A4 SLC35B3 SLC38A4 SLC38A5 SLC40A1 SLC44A2 SLC44A3 SLC46A1 SLC66A3 SLC6A15 SLC71A1 SLC8A3 SLC9A7 SLC9D1 SLF2 SLFN11 SLIT2 SLITRK4 SLITRK5 SMAD1 SMAD6 SMAGP SMARCD3 SMC1A SMG5 SMIM14 SMIM3 SMPX SMYD1 SNRPA SNRPN SNTB1 SNTB2 SNX18 SNX7 SNX9 SOCS5 SORBS1 SORCS1 SORCS2 SORL1 SORT1 SOX15 SOX8 SP5 SPATS2L SPC24 SPECC1 SPEG SPHK1 SPIN4 SPOCD1 SPOCK1 SPON1 SPRY1 SPSB4 SPTBN5 SPTLC2 SPTLC3 SQOR SRGN SRL SRPK3 SRRM3 SSBP2 SSRP1 SSTR1 ST3GAL1 ST3GAL6 ST8SIA2 ST8SIA5 STAC STAC3 STAM2 STAT6 STEAP1 STEAP1B STK26 STK38L STON1 STON2 STPG1 STX12 STX7 STXBP1 STXBP3 STYX STYXL2 SULF2 SULT1B1 SUSD2 SWAP70 SYNC SYNE2 SYNJ2 SYNM SYNPO2 SYNPO2L SYT11 SYT6 TACC1 TAFA5 TAOK3 TBC1D8B TBX18 TBX2 TBXA2R TCEAL1 TCEAL3 TCEAL4 TCEAL9 TCF12 TCF19 TCF21 TCIRG1 TDG TDP1 TDRD7 TEAD4 TET3 TFPI2 TGFB1 TGFBRAP1 THSD1 THSD4 TIMELESS TIMP2 TK2 TKT TLCD4 TLE4 TLN2 TLR4 TM2D2 TM4SF1 TM7SF2 TMBIM1 TMCC3 TMCO4 TMEM108 TMEM119 TMEM131L TMEM132D TMEM169 TMEM178A TMEM255B TMEM263 TMEM35A TMEM37 TMEM38A TMEM38B TMEM42 TMEM50A TMEM87B TMEM88 TMEM97 TMOD2 TMT1B TNC TNFRSF10A TNFRSF11B TNFRSF19 TNFRSF25 TNK2 TNNC1 TNNC2 TNNI1 TNNI2 TNNT1 TNNT2 TNS3 TOB2 TOR1B TOR4A TP73 TPBG TPM2 TPM4 TPPP3 TPRG1L TPST2 TRAF4 TRIL TRIM13 TRIM24 TRIM4 TRIM54 TRIM55 TRIM6 TRIM7 TRIM72 TRIP11 TRNP1 TRPM4 TRPV2 TSPAN1 TSPAN10 TSPAN12 TSPAN13 TSPAN3 TSPAN31 TSPAN33 TSPO TSTD1 TTC29 TTC39B TTC9 TTLL7 TTN TUBA4A TUBB2B TUBB6 TUBGCP5 TUFT1 TWF2 TXLNB TYMS UBA7 UBASH3B UBE2E2 UBL3 UCHL1 UCK1 UCP2 UGDH UGP2 UHRF2 UNC13A UNC45B UNC5D UNG USP11 USP2 USP53 UST UTS2R VASH1 VASH2 VAV3 VGLL2 VMP1 VPS26A VPS37B VPS4B VSTM4 WDR1 WDR5 WDR76 WIPF3 WNT16 WNT2B WNT9A WWTR1 XIRP1 XRCC1 XRCC3 XRCC4 XYLT1 YIPF5 YJU2 ZBED8 ZBED8L ZBTB18 ZBTB20 ZBTB46 ZBTB5 ZBTB7A ZDHHC2 ZEB1 ZFC3H1 ZFHX2 ZFP36L2 ZFP62 ZFTA ZMPSTE24 ZNF106 ZNF225 ZNF284 ZNF296 ZNF322 ZNF33A ZNF423 ZNF449 ZNF454 ZNF491 ZNF506 ZNF512B ZNF578 ZNF608 ZNF622 ZNF668 ZNF677 ZNF704 ZNF785 ZNF804A ZNF883 ZNRF3 ZWINT
Column: mmc2.xlsx-DMD_v_CORR_DEGs-GeneName

Paper: PMC11970389
